Source: Rummagene, which extracts columns of genes from supplementary tables. Genes are given as human symbols even where the study used another organism, and not in the table's order.

Genes (808): FAM174B, TRIO, HDAC4, GMDS, SLC39A8, TCP11, FBXW11, NCOA4, CERKL, RNF8, PHLDB2, NAIF1, FOXP1, VWA7, COX7A2, DYNLT5, DAGLA, VTN, TMF1, DIP2C, HYOU1, GNB5, RPS6KA4, TJP1, NCOR2, PER3, TFAP2A, FNBP1, LTB, RFK, NXPH1, GDF9, PTPMT1, BRD2, CD200R1L, RAB11FIP1, GATAD2A, RRP1, COL19A1, ERCC3, RECQL5, NOSTRIN, NRP2, NECAP1, CAV1, CDH18, PYGO2, BRF2, AOPEP, GNAI2, LIMD1, RAB11FIP2, QSER1, TMEM135, RTN1, TMEM229B, FASTKD4, HBG2, ODF1, PIK3C2A, PRSS35, MROH1, SLC39A10, PPAN-P2RY11, SLC13A1, FANCA, RPE, ASPDH, FBLN1, ZSCAN10, FRAS1, TRAPPC9, IL10RA, HIGD1A, CACNA1B, HEXB, RCOR3, DNAH17, GPN1, EDEM3, UPP2, RBPJ, POLR3G, ZFC3H1, CHLSN, LZIC, ST6GALNAC5, PPP1R37, REXO4, SLC22A23, GCSAML, TRIM21, WDR44, NME5, TRAIP, MORC2, SGSM2, ROR1, PIK3CB, CTNND1, HSD11B1, SEMA6D, STX8, TECTA, ARHGAP40, ISLR2, AQP11, CYP2U1, INTS9, SETD3, PRF1, QTGAL, GATB, NECTIN4, ATP6V1A, SP100, TYK2, EIF2AK3, PIP4P2, SLC26A4, TTBK2, MTA1, DLX3, CST3, PPARA, GALNT11, LNX1, ZNF174, SEZ6L, RFFL, MYO3B, SAMTOR, IQSEC1, XPNPEP1, PELI2, MSRA, STAT5B, MYO18A, BARX2, NME7, STOX1, NFIA, GLUL, TPST1, SLC60A2, FGFR1, LDAF1, TNXB, RBKS, PRKCI, RASSF6, PNPLA4, CDR2, SOX6, ACVR1, NID1, CSNK2A2, GBF1, FAM216A, ANKRD35, CLDN11, SPOCK2, ACTN2, PRKN, ARPC2, CHID1, FAM89B, SNTB1, ATP9B, GAK, REEP4, CCDC33, HDAC6, ANPEP, YPEL5, BBOF1, CLNK, PIAS3, DAOA, HLA-DOA, CRAMP1, PLXNA4, NPPC, POMGNT2, FBXO31, SYNE2, CLCN4, KLHL29, VPS33A, IGHMBP2, TBC1D22A, RCOR1, ALKBH3, EGFLAM, NDUFAF1, NAT1, XKR6, CCDC61, NCAPG2, RAPGEF1, ANAPC15, RBM44, NRXN3, SORCS2, PRKCH, OR13A1, LMNB1, ZNF106, LUC7L3, ZNF593, HK1, FAM163A, RGS12, POU5F1B, GAS1, DCAF6, FLNB, ABCD3, UCK2, NCOA3, ETFBKMT, PDE6B, ATP8B4, TRIM31, UBE2I, FAT1, PSD3, SNRPC, CORO7, BRCA1, AQP3, CLU, PDGFRB, IFNLR1, WDR97, AXDND1, TOM1L1, FBXO38, TSLIG3C, LRRC49, WRAP53, BICRAL, EIF4E, WAC, C9, NAA40, HIBADH, CFAP69, ETS2, ARHGEF3, OR4N4, SLC1A6, PZP, PCBD1, TMPRSS3, LSM10, SLC11A2, RPTOR, SLC35E1, TNKS, TESK2, TM9SF3, PLXNB1, MIA3, PPA2, DENND3, DEGS1, CRYGC, BEND7, TOX, ANKS1B, CCDC30, C12orf43, AGO3, BLOC1S2, CFAP298, CMTM2, ZNF384, AIPL1, PACRG, NPAS2, MCC, MEOX2, PIWIL4, EBNA1BP2, ITGB6, TENM4, WDR19, DLGAP2, PSTPIP2, H3-5, SNRNP25, SLC52A2, DHCR7, VHLL, RAI1, FMO4, TGDS, ESCO1, SRPK2, CYP1A2, PIGG, DLC1, CDH2, NNMT, WNT2B, TIGIT, USP28, WDR27, SLC39A7, ACTR8, GPN3, RSBN1, TFDP1, FAM47E, OPRK1, TJP2, OGG1, SHROOM3, PFKP, GPI, SLC7A7, PPP2R2A, GAL3ST4, PTCHD4, ARHGEF10, THAP1, AMHR2, LYST, SLC47A1, ERBB2, AMZ1, MARVELD1, APAF1, ZIC1, ZNF554, HPS5, PDE2A, DUSP9, MORN2, SETMAR, MTMR2, CCDC149, RNPS1, SEZ6L2, EEF1D, MIS18BP1, ALG11, HMGCLL1, TMEM258, MPST, ELP6, APP, ST3GAL3, PCNT, OPCML, ADGRA3, YTHDF1, HSPA4, ZGRF1, SBF2, UBE2J2, CTSB, LDB2, CCND3, MKLN1, TNK2, CALD1, TCEA1, RNF175, LCN6, OR2G6, H1-7, ERICH1, STK3, TBC1D2B, ADAMTS3, HLCS, SPEF2, DDX41, UBOX5, KIAA0319L, TTC27, UGGT2, LRMDA, REEP3, COQ5, SDK2, ZNF414, CCNC, PRKG2, RAF1, HPSE2, CARD11, DEPDC1B, GUCY1B1, MROH7, TP73, RMND1, POLE, LCN12, RNF17, TPP2, PRPS1L1, PKD2, ANKDD1A, IWS1, GFPT2, WSCD1, LRRC7, FAM234A, RALGPS1, MS4A10, NAE1, SMAD1, SLC12A9, ZNF225, CLEC1A, LTBP4, GTF2A2, LHX9, EFNA4, CHAMP1, POLR2B, SLC12A7, HDHD5, DOCK9, COPZ1, DLG2, SLC37A2, LHFPL2, MIS18A, CAP1, PGBD3, ZFP69B, PRELID2, PATL2, KRTAP9-1, CIT, JAM3, CFAP418, NSG2, FAM184A, UBE2J1, ILRUN, TAF12, SLC9D1, WDR13, MTOR, ORC1, CSRNP2, SYNGAP1, NET1, CUX1, ZHX2, KIFC1, KLF8, CDPF1, RTN4RL2, CD276, CC2D2A, MAPT, PSMB6, HINT3, KIAA1191, CFAP53, RGS20, C1orf174, RER1, CC2D2B, RABIF, ZNF517, FOXK2, NADK, APTX, POU3F3, ABL1, GCG, SNTG2, MACROH2A2, DPEP2, PLEKHG4B, SCML1, COASY, CHPT1, NOTUM, MYL2, CR2, ALDH3B1, POU3F2, KDM4C, ROR2, EHMT1, USH1C, TLK1, NAB1, CAT, RUSF1, NISCH, NPAS3, RPS2, DIP2B, TBC1D4, SLC16A1, SLC45A3, CYP2E1, PLCL2, TACC1, IPO5, MKRN2OS, ARID4A, APBB3, TSSK4, SLC12A1, GDF6, NEDD4L, CD5L, HOXC4, PTDSS2, COL6A1, JTB, PRKAR1B, PPP1R21, EYA4, ABCD4, HPF1, SMIM14, OCIAD1, MRPL23, SLC22A6, JARID2, TNFAIP8, ZBED5, ANGPTL4, ZNF383, NFASC, USP48, RUBCNL, DKK3, MTCL1, CASKIN1, H2BC1, NUDT2, SLC15A4, ZNF12, PTPN13, ADSS2, KCNK2, ARCN1, IAH1, RNF220, SS18L1, AVPR2, MYO9B, MTNAP1, WDR1, GAS7, OR10X1, ZNF883, CRADD, RBSN, SLC25A27, OR2AE1, DAPK1, DGKQ, NPY1R, FILIP1L, MBP, PLXDC1, TMEM154, GPRIN1, CLSTN2, CTPS1, REX1BD, ANKRD49, SHF, MED27, YARS2, DHH, ZNF573, EXT1, GPR176, ADORA1, CHTF18, PSMG3, SMYD3, PDE11A, CHD7, DAB2IP, ZCCHC10, GRHPR, TMED9, FCMR, TMEM229A, UBAP2L, BMS1, SGIP1, STARD3, ZNRF1, MSL3B, SQSTM1, IGF1R, RASGRP3, NUP43, ADRB1, CDC27, MPDZ, CDC25A, IST1, ZNF827, SRGAP1, PYGO1, CRB1, ZBTB9, NGEF, RBP1, MEAF6, RAPGEFL1, EIF2A, CHST10, GSX1, TCF7L2, ANKRD10, XRCC3, MT1G, SRPRB, NTRK1, HAUS6, SLC35B3, CETN2, LPGAT1, ATP11A, POLE2, RFLNB, RBFOX2, RPS16, ENTPD4, EIPR1, ZNF695, HBM, AP1S2, INTS8, TAP2, STT3B, SLC45A4, PACS2, TCF4, SEC31A, NEMP1, C9orf153, LARP4B, SLC38A9, NBEA, A2ML1, NXPE4, SHLD1, SLCO3A1, DCUN1D5, CITED2, HDAC1, ATP2A3, CATSPERG, MTMR9, TBCEL, ACSL4, HCAR2, PAK1, DRC4, NR3C1, STAT1, LIAT1, RASGEF1B, TBC1D8, PIGQ, RASAL1, SPATA13, NCALD, LUZP1, ZNF354C, SLC44A5, ITGA4, ME2, IBA57, PTPN21, TBCD, PPP1R3G, NAP1L4, C19orf33, PERP, SMURF1, SLC39A6, MYO1E, LMF1, YWHAH, PDCD7, PEX16, NPLOC4, TM9SF4, SPTY2D1, ANAPC5, IL27RA, ROBO3, CA8, HENMT1, ASIC4, TSPAN9, RPS6, RFLNA, ENPP5, TAF7L, CRTAC1, NAT2, UBAC2, BRAF, ANTXR1, AHRR, FBXO11, PCGF3, APH1A, SMYD5, GUCY2D, ATL1, TBC1D1, BEND5, DDX53, PLEK2, DISC1, TBC1D16, ZFAT, PDLIM5, LRRFIP1, BACE2, MCF2L, KLLN, CAST, CSMD3, TMEM67, NT5C2, COL6A3, S100A10, SACS, DCAF12L1, ZNF569, CD320, KIF25, DAB1, FAABTP, STK31, KRCC1, GTF3C3, MATCAP2, ZNF385B, DLG3, ITGAL, FAM81A, RHOC, FXYD2, GBA2, CDH3, SPSB1, C1orf159, PITPNA, TRMT11, PHETA1, PSMB8, OAT, PLCG2, DAAM2, NCBP2, RBMS1, GAPVD1, ASB3, RERE, KDM4D, TSC22D4, INTS6, NOTCH4, RALGPS2, OSBPL10, STXBP6, IQSEC2, B3GALT5, AFMID, BIRC6, ABCA3, ABLIM2, CITED1, SSH2, PTCH2, HNRNPC, CHRNB3, TRPV6, WDR88, HAVCR1, CCDC154, PRKAR1A, HLF, C4orf51, NDUFB5, KISS1, PTPRG, ARL8B, KPTN, SMG7, NUP133, GRIN3A, KLF14, RTN3
Column: 13148_2025_1839_MOESM2_ESM.xlsx-DS_Sheet1_Genes_used_in_enrichR-Genes_annotated_to_first_1500_CpGs_by_p_value_Tab_CpGs_to_the_model_used_in_Enrichment_Analysis

Genes (191): N4BP2L1, PSMD1, PAK1, SPTBN4, UHRF2, MYRIP, PHKB, SCEL, CLASP1, TAAR2, ATP6V1H, ARL15, MTO1, LMBR1, FHIT, FMO1, GRXCR2, PRKCI, ABHD17C, BMPR1A, PPP2R5E, RAP1GDS1, ZFP69, POU6F2, GJA8, ERP27, GOLGA5, DLG2, RAB8B, VPS13D, STRBP, ACTR3, CNOT6, MBOAT1, FILIP1L, FBXL2, CTPS1, TAOK3, CFAP44, SCN8A, ABHD5, TES, PER3, GSK3B, ANKH, SPATS2, CHAMP1, LRRC28, ACSL3, PFN2, DMKN, TCHHL1, CNTNAP2, NCK1, PTPRO, TLCD4, TFIP11, DNAH5, DLGAP1, ZDHHC20, FRAS1, DHX9, CPS1, LDB2, DOCK7, DAB1, ITGBL1, PELI1, SYNPR, JCAD, PDIA5, STXBP6, CFAP91, DNAJC6, CUX2, MAPK10, COL10A1, THADA, FRMD5, MAP2K6, MYO3B, AHI1, HAP1, CHURC1, PALLD, FXR1, ADPRH, EXOC4, EEF1AKMT1, PREP, ZFPM2, C12orf42, INTS14, ERCC3, MIA2, PPP3CA, ARHGAP21, FARP2, LYST, WDR49, IL5RA, MUC13, LUC7L3, GMDS, PLPP1, MANBA, PLCL2, CLEC2D, PELO, SDK1, RGS13, TRIM55, GNA12, USP48, CERKL, SLC44A3, STIM2, TESK2, CPSF3, MEPE, PAWR, BBOF1, HSPA4, PRL, MYO9A, ABCA1, LTN1, FBXO11, GORAB, NYAP2, USP53, WWC2, DSPP, BZW2, TMEM178A, EIF3M, SRBD1, FBXO28, SPDL1, KLRD1, PTK2, TNIP3, SPEN, SULT1C2, COPS8, ITSN1, LIFR, ANKRD10, CPED1, RUFY3, RGS12, GCG, EIF5A2, CCDC141, ZNF644, NRXN1, GPHB5, DDX4, PPA2, GCSAML, OSBPL10, TFDP1, TRPM8, VPS13B, CNTNAP4, BACH2, TLK1, CDC5L, PRELID2, NECAB1, NCOA3, NOX3, NRSN1, PCOLCE2, CNMD, TTC28, ZNF800, GPBP1, KRTAP4-2, CBFA2T2, GRB10, SRSF11, STARD13, RFC1, ANO6, SLC9A2, RBM33, PDLIM5, SHOC1, CEP162, SERPINE3
Column: 13148_2025_1839_MOESM2_ESM.xlsx-DS_Sheet2_EMNs_CpGs_genes-GencodeCompV12_NAME

Genes (156): MUC13, CEP162, DOCK7, DLG2, ABHD5, RGS12, INTS14, VPS13D, TLK1, HSPBAP1, TRMT5, ACTR3, JCAD, NECAB1, PDIA5, CNMD, NCK1, RAP1GDS1, PLCL2, PPP3CA, PREP, FMO1, GCG, KLRD1, METTL15, SDK1, ZFPM2, CRACDL, CEP15, LDB2, CERKL, ARL15, HAP1, PTPN21, STARD13, SPEN, MTO1, CYFIP2, CPED1, CFAP44, CFAP91, CHAMP1, PLEKHG1, TESK2, DLGAP1, SYNPR, DCDC1, GPHB5, CTPS1, N4BP2L1, SLC38A9, EEF1AKMT1, CLDN11, ERCC3, PAK1, PLPP1, ITGBL1, LMBR1, RFC1, RUFY3, GJA8, PTK2, CMSS1, GCSAML, CLASP1, FHIT, PAWR, FBXL2, ABCA1, NRSN1, SLC37A3, ATP6V1H, DMKN, GMDS, BMPR1A, MEPE, TFDP1, PCOLCE2, NCOA3, PRL, ANO6, CAPZA2, RGS13, MAP3K13, KCNJ16, PSMD1, BZW2, USP53, EXOC4, TNIP3, MYO9A, LUC7L3, LTN1, DIP2A, PHKB, TLCD4, TES, AKT3, ADPRH, SPDL1, EIF3M, FARP2, PDLIM5, RBM33, ZDHHC20, PPP2R5E, GRB10, GORAB, SHOC1, STRBP, ITGA1, PPA2, BACH2, CLEC2D, OSBPL10, MAPK10, DAB1, TMEM178A, LRRC28, SULT1C2, ARHGAP21, SLC17A8, SLC44A3, SRBD1, MYRIP, FXR1, PRKCI, THADA, STIM2, STXBP6, MIA2, TFIP11, CNTNAP4, COL10A1, SCN8A, PALLD, DSPP, SPATS2, CCDC141, ITSN1, GPBP1, CCDC146, ABHD17C, C12orf42, ANKRD10, DNAJC6, RAB8B, TRIM55, GFM2, ZNF644, SRSF11, CHURC1, CBFA2T2, GNA12, MECOM, UHRF2
Column: 13148_2025_1839_MOESM2_ESM.xlsx-DS_Sheet2_EMNs_CpGs_genes-Unnamed_3

Genes (109): DLGAP1, TFIP11, PDLIM5, TES, MEPE, PELO, DAB1, SPATS2, ERCC3, N4BP2L1, RAP1GDS1, STARD13, UHRF2, MTO1, BMERB1, STIM2, KLRD1, EIF3M, THADA, SRSF11, SLC44A3, FBXL2, BACH2, SLC37A3, BZW2, DNAJC6, CFAP91, AKT3, TRPM8, USP53, RUFY3, OSBPL10, C12orf42, MAPK10, ABCA1, DCDC1, GNA12, NCOA3, CLASP1, CCDC146, CLEC2D, RGS12, ARL15, PTK2, ABHD17C, NRSN1, TESK2, CHURC1-FNTB, SYNPR, PPP2R5E, NCK1, TMEM178A, LDB2, PPA2, FHIT, PLPP1, MAP3K13, KCNJ16, RFC1, EEF1AKMT1, CFAP44, ACTR3, GCSAML, LRRC28, GRB10, PALLD, LMBR1, CTPS1, PTPN21, DMKN, STRBP, FARP2, EXOC4, PCOLCE2, SCN8A, RGS13, ARHGAP21, GFM2, PSMD1, SPDL1, ATP6V1H, ITGBL1, FXR1, ANO6, MYBPC1, CERKL, ZFPM2, STXBP6, CBFA2T2, GPBP1, CPED1, SEMA6A, CNTNAP4, MUC13, PPP3CA, ITSN1, LTN1, SRBD1, GORAB, CYFIP2, DLG2, PLCL2, LUC7L3, DIP2A, PAK1, PLEKHG1, SULT1C2, DCUN1D2, CAPZA2
Column: 13148_2025_1839_MOESM2_ESM.xlsx-DS_Sheet2_EMNs_CpGs_genes-Genes_analyzed_with_EnrichR

Genes (72): SYNPR, MTO1, MIA2, ACTR3, CRYM, ZFPM2, EIF3M, LRRC28, STXBP6, FARP2, GFM2, RGS13, FHIT, MYBPC1, MAPK10, LMBR1, DLGAP1, SLC37A3, NCK1, SEMA6A, GORAB, DCDC1, KLRD1, ITGBL1, LDB2, AMZ1, USP53, CERKL, NRSN1, ATP6V1H, ARL15, BACH2, THADA, C12orf42, SRSF11, PPA2, BMERB1, MEPE, CAPZA2, PTPN21, BZW2, SPDL1, ITSN1, GCSAML, SPATS2, CCDC39, DLG2, COPS8, DMKN, CFAP91, PTK2, PPP2R5E, CTPS1, ARHGAP21, TES, PAK1, CFAP44, ANKRD10, OSBPL10, TFIP11, NCOA3, GRB10, SULT1C2, ERCC3, LUC7L3, TESK2, FBXL2, ABHD17C, GPBP1, N4BP2L1, RAP1GDS1, SCN8A
Column: 13148_2025_1839_MOESM2_ESM.xlsx-DS_Sheet2_EMNs_CpGs_genes-Unnamed_5

Genes (47): TFIP11, SLC37A3, BZW2, GCSAML, TESK2, LRRC28, RAP1GDS1, BACH2, OSBPL10, CYFIP2, CCDC39, LDB2, GPBP1, SCN8A, CERKL, ARHGAP21, CRYM, MIA2, THADA, COPS8, ITSN1, ATP6V1H, PTPN21, EIF3M, DLG2, SULT1C2, SRSF11, FARP2, MAPK10, MYBPC1, LMBR1, GORAB, MTO1, PAK1, PPA2, FBXL2, MEPE, NCK1, C12orf42, DMKN, STXBP6, GRB10, KLRD1, LUC7L3, ANKRD10, TES, DLGAP1
Column: 13148_2025_1839_MOESM2_ESM.xlsx-DS_Sheet2_EMNs_CpGs_genes-Unnamed_6

Genes (35): SRSF11, FBXL2, SULT1C2, SLC37A3, NCK1, SYNPR, FARP2, SCN8A, PPA2, CCDC39, DMKN, GPBP1, LMBR1, OSBPL10, DLG2, MTO1, CFAP91, LRRC28, CYFIP2, CERKL, C12orf42, LUC7L3, COPS8, PTPN21, EIF3M, ITSN1, STXBP6, KLRD1, GRB10, TESK2, DLGAP1, MAPK10, LDB2, GCSAML, TES
Column: 13148_2025_1839_MOESM2_ESM.xlsx-DS_Sheet2_EMNs_CpGs_genes-Unnamed_7

Genes (21): EIF3M, ITSN1, C12orf42, SLC37A3, SCN8A, GRB10, CFAP91, LMBR1, SRSF11, CYFIP2, NCK1, DMKN, MAPK10, SYNPR, PTPN21, COPS8, MTO1, LRRC28, KLRD1, PPA2, GPBP1
Column: 13148_2025_1839_MOESM2_ESM.xlsx-DS_Sheet2_EMNs_CpGs_genes-Unnamed_8

Genes (13): KLRD1, SEMA6A, SRSF11, DMKN, LRRC28, CFAP91, MTO1, GRB10, SLC37A3, CYFIP2, MAPK10, ITSN1, COPS8
Column: 13148_2025_1839_MOESM2_ESM.xlsx-DS_Sheet2_EMNs_CpGs_genes-Unnamed_9

Genes (9): GRB10, MAPK10, SRSF11, DMKN, SLC37A3, LRRC28, CFAP91, ITSN1, KLRD1
Column: 13148_2025_1839_MOESM2_ESM.xlsx-DS_Sheet2_EMNs_CpGs_genes-Unnamed_10

Genes (7): MAPK10, DMKN, CFAP91, KLRD1, LRRC28, GRB10, SRSF11
Column: 13148_2025_1839_MOESM2_ESM.xlsx-DS_Sheet2_EMNs_CpGs_genes-Unnamed_11

Genes (72): DOCK7, GRB10, GORAB, TFDP1, HAP1, CBFA2T2, AKT3, COL10A1, DAB1, PRL, LIFR, GJA8, ABHD5, ZFPM2, STXBP6, PTPN21, PAK1, MANBA, VPS13B, FXR1, LTN1, EXOC4, PER3, STIM2, HSPA4, PDLIM5, DSPP, ERCC3, ANKH, AHI1, MTO1, DNAJC6, CCDC39, PREP, NRXN1, CPS1, FRAS1, PPP3CA, TLK1, CNTNAP2, CERKL, GSK3B, DLG2, SPEN, TRMT5, CHAMP1, FBXL2, ITSN1, LYST, RGS12, FARP2, SEMA6A, RFC1, PPA2, PLCL2, BZW2, POU6F2, CHURC1, GCG, MYBPC1, STARD13, PAWR, CUX2, SDK1, DLGAP1, CRYM, NRSN1, ABCA1, SCN8A, CLDN11, FHIT, PRKCI
Column: 13148_2025_1839_MOESM2_ESM.xlsx-DSSheet4_Behav_EMNs_gen_contrib-gene_id; 13148_2025_1839_MOESM2_ESM.xlsx-DSSheet5_Beh_EMNs_gens_DisGenet-Unnamed_0

Paper: PMC11890505
